Paper: PMC10662699
Gene lists read by software from the paper's tables and supplementary files (Rummagene). Names were converted to human gene symbols, whatever the organism studied; row order is not kept.

Column: 12014_2023_Article_9439.nxml--Gene
Caption: large-scale, data-dependent experiment with extensive fractionation on a sample pool processed as follows. About **5**  List of candidates selected in the 3D ExperimentAPMAPAZU1CHL1CSPG4CTSDELANEFCN3IL6STLAMP2LTFMRC2POSTNRNASE1TIMP1VNN1MASP1
Genes (16): APMAP, AZU1, CHL1, CSPG4, CTSD, ELANE, FCN3, IL6ST, LAMP2, LTF, MASP1, MRC2, POSTN, RNASE1, TIMP1, VNN1

Column: 12014_2023_9439_MOESM2_ESM.xlsx-Table_S1-Unnamed_2
Caption: The Heavy peptides containing either 13C6 + 15N**2**  Additional file 2: Table S1. List of heavy peptides assayed by PRM with relative retention times (RT) and solubilization conditions. Table S2. List of heavy peptides used in the verification experiments and relative concentration in the heavy peptide mixture (HPM). Table S3. LC-MS/MS PRM method for the acquisition of 163 samples. Table S4. Peptides used as normalization factors
Genes (29): AFM, APMAP, APOH, AZU1, CHL1, CSPG4, CTSD, ELANE, ENG, FCN3, IL6ST, KLKB1, LAMB1, LAMP2, LGALS3BP, LTF, LUM, MASP1, MRC2, NCAM1, PON1, POSTN, PTPRJ, PZP, RNASE1, TFRC, TIMP1, UMOD, VNN1

Column: 12014_2023_9439_MOESM2_ESM.xlsx-Table_S3-Unnamed_1
Genes (27): AFM, APMAP, APOH, AZU1, CHL1, CSPG4, CTSD, ELANE, FCN3, IL6ST, KLKB1, LAMB1, LAMP2, LGALS3BP, LTF, LUM, MASP1, MRC2, NCAM1, PON1, POSTN, PTPRJ, RNASE1, TFRC, TIMP1, UMOD, VNN1
